Paper: PMC5776398
Source: Rummagene, which extracts columns of genes from supplementary tables. Genes are given as human symbols even where the study used another organism, and not in the table's order.

Column: WJG-24-371.nxml--Gene
Caption: curves are shown in Figure 1. The AUC of the five selected genes was 0.9**3**  Odds ratio of the five selected genes after logistic regression analysisLowerANXA1FOSSPAG9CXCR4PFN1
Genes (5): CXCR4, ANXA1, PFN1, SPAG9, FOS
